Paper: PMC7350257
Source: Rummagene, which extracts columns of genes from supplementary tables. Genes are given as human symbols even where the study used another organism, and not in the table's order.

Column: ijms-21-04507.nxml--Common_Types_of_Genetic_Alterations_in_PI3K-AKT-mTOR_Pathway_Genes
Genes (9): DEPTOR MAP3K7 PDPK1 PIK3C2B PIK3CA PTEN RRAGD SESN1 SGK1
